Paper: PMC3205450
Gene lists read by software from the paper's tables and supplementary files (Rummagene). Names were converted to human gene symbols, whatever the organism studied; row order is not kept.

Column: v1.xml-Table_1-Gene_Symbol
Genes (18): DAB2IP CD2AP UACA YWHAE YWHAH ARHGAP10 VAPA SFN YWHAQ YWHAG TLN2 HSPA9 CAPZB YWHAB YWHAZ SH3KBP1 RASAL2 GART
